Paper: PMC7214627
Gene lists read by software from the paper's tables and supplementary files (Rummagene). Names were converted to human gene symbols, whatever the organism studied; row order is not kept.

Column: fonc-10-00711.nxml--Geneid
Caption: in the expression of genes that promote tumor angiogenesis (VEGF, PDGF, SDF1, and HIF1) (**Table 2**)  Differential expression analysis of neovascularization-related genes in surgical specimens between the xenograft-forming and non-xenograft-forming groupsBMPERCXCL10HOXA9VEGFAVEGFBVEGFCVEGFDADGRB1ADGRB3BAIAP2HIF1αDLL4NOTCH1NOTCH2NOTCH2NLNOTCH3NOTCH4ANGPDGFAPDGFBPDGFCPDGFDPDGFRAPDGFRBSDF1FGF1MMP2MMP9
Genes (26): PDGFA VEGFA MMP2 ANG BMPER CXCL10 PDGFRA NOTCH3 PDGFRB FGF1 PDGFD HOXA9 CXCL12 MMP9 BAIAP2 PDGFB NOTCH1 NOTCH2 DLL4 VEGFD NOTCH4 PDGFC ADGRB3 ADGRB1 VEGFC VEGFB
